Paper: PMC6591244
Source: Rummagene, which extracts columns of genes from supplementary tables. Genes are given as human symbols even where the study used another organism, and not in the table's order.

Column: 41598_2019_45665_MOESM1_ESM.xlsx-Sheet1-Supplementary_File_S1_Primer_sets_used_for_RT-PCR
Caption: Supplementary File S1
Genes (11): ACACA, ACSS2, GAPDH, JUNB, MMP2, NME9, NTNG1, S100A8, SNCG, TNNC1, ZFP36

Column: 41598_2019_45665_MOESM4_ESM.xlsx-KEGG_Up-regulated_genes-Unnamed_8
Caption: Supplementary File S4
Genes (20): ACKR1, ANGPT4, AURKA, CARS1, CBR3, DLX5, EEF1D, ENO2, EPHB6, GADD45B, GPC3, GPX3, GSN, HSPA1A, JUNB, RAD54L, RASD1, SERPINE1, TNFRSF12A, TNNC1

Column: 41598_2019_45665_MOESM5_ESM.xlsx-UP-Supplementary_File_S5_Result_of_protein-protein_network_by_STRING_database_for_up-regulated_differentially_expressed_genes_in_Lori-Bakhtiari_sheep_breed
Caption: Supplementary File S5
Genes (19): ATF3, DEPP1, EEF1D, GSN, HSPA1A, ITIH4, JUNB, MAFF, MYBL2, PRXL2B, RAD54L, RARRES2, RPL18A, RPL32, RPLP2, RPS21, TIMP2, TNFRSF12A, ZFP36

Column: 41598_2019_45665_MOESM5_ESM.xlsx-UP-Unnamed_1
Caption: Supplementary File S5
Genes (17): ATF3, AURKA, CBR3, DEPP1, ENO2, GADD45B, JUNB, LGALS1, MYBL2, RARRES2, RPL18A, RPL32, RPLP2, RPS21, RPS5, SERPINE1, ZFP36

Column: 41598_2019_45665_MOESM5_ESM.xlsx-Down-Unnamed_1
Caption: Supplementary File S5
Genes (64): ABCC9, ACACA, ACLY, ACSL1, ACSS2, ADAMTS16, ADGRL4, AK4, ATP6V1A, CDON, COL1A1, COL1A2, COL21A1, COL27A1, COL6A3, COL6A6, CPD, CRYM, CYP7B1, DBT, DDR2, DIP2B, DLAT, EHHADH, ELOVL6, EPHA3, ESR1, FAM120A, FASN, GNB4, GNS, HIPK1, HLCS, HLTF, HSD17B12, IGDCC4, IREB2, ITGA11, L2HGDH, LCN2, LNPEP, MAN2A1, MBNL3, MEF2A, MMP2, MYO18B, NNT, NOTCH2, PDGFRA, PDP2, PDPR, PIKFYVE, PPM1K, PRKAR2A, S100A8, SCD, SLC39A9, SOST, SULF1, TAB3, TANC1, TBC1D8B, TNC, VCL

Column: 41598_2019_45665_MOESM2_ESM.xlsx-Common_DEGs-Unnamed_1
Caption: Supplementary File S2
Genes (217): ABCC9, ABLIM1, ACACA, ACKR1, ACLY, ACP2, ACSL1, ACSS2, ADAM12, ADAMTS12, ADAMTS16, ADGRL4, ADHFE1, ADIRF, ADPRH, AK4, AMOT, ANGPT4, APBB2, ARHGAP20, ARID5A, ARSB, ASGR1, ATF3, ATP6V1A, ATRNL1, AURKA, C1QTNF6, CARS1, CAVIN3, CBR3, CCDC69, CDON, CMC1, COL1A1, COL1A2, COL21A1, COL27A1, COL5A1, COL6A3, COL6A6, CPD, CPNE3, CPT2, CPXM1, CPZ, CRYM, CYP7B1, DBT, DDR2, DEPP1, DIP2B, DLAT, DLX5, DNAAF9, DNAJC16, DPP8, DUOXA2, EEF1D, EFR3B, EHHADH, ELOVL5, ELOVL6, ENO2, ENPEP, ENTPD1, EPB41L1, EPHA3, EPHB6, EPM2AIP1, ERCC4, ESR1, FAABTP, FAM120A, FASN, FKBP10, FNDC3B, FOLH1, FRZB, GADD45B, GASK1B, GNB4, GNS, GPC3, GPT2, GPX3, GSN, HEG1, HIPK1, HLCS, HLTF, HSD17B12, HSPA1A, IGDCC4, IL13RA2, IREB2, ITGA11, ITIH4, IVD, JUNB, KCND3, KIF21B, KLHL31, L2HGDH, LARP1, LCN2, LGALS1, LGALS12, LGR4, LNPEP, MAFF, MAN2A1, MAN2A2, MAP3K1, MAP3K20, MASP1, MBNL3, MEF2A, MFAP4, MMP2, MRC2, MYBL2, MYG1, MYO18B, NCEH1, NDUFS1, NEU3, NIPSNAP1, NME9, NNT, NOTCH2, NPAS2, NTNG1, OLFML2A, PADI1, PDGFRA, PDP2, PDPR, PFKFB2, PIKFYVE, PLEKHO1, PNOC, PPM1K, PPP1R3B, PRELP, PRG4, PRICKLE2, PRKAR2A, PRXL2B, PTGFRN, QKI, RAD54L, RALGAPB, RARRES2, RASD1, RASL11A, RDH16, RNF213, RPL18A, RPL32, RPLP2, RPS21, RPS5, S100A2, S100A8, S100A9, SCD, SCUBE2, SEC23A, SEL1L, SEL1L3, SERPINB5, SERPINE1, SERTAD1, SETD7, SFXN5, SHCBP1L, SLC16A3, SLC16A7, SLC25A16, SLC25A36, SLC35E2B, SLC39A10, SLC39A9, SLC4A4, SLCO2A1, SLCO2B1, SMAD5, SNCG, SNX13, SOST, SPRY3, SULF1, TAB3, TANC1, TBC1D2B, TBC1D8B, TECTB, TEKT2, TENM1, TFRC, TGM2, TIMP2, TMED5, TMEM100, TMEM229B, TMEM86A, TNC, TNFRSF12A, TNNC1, TP53INP1, TRIL, UGGT1, VCL, ZFP36, ZMAT3, ZNF385A

Column: 41598_2019_45665_MOESM7_ESM.xlsx-Sheet1-Supplementary_File_S7_Names_of_up_and_down-regulated_genes_that_are_reported_as_important_DEGs_in_fat_deposition_in_similar_studies
Caption: Supplementary File S7
Genes (13): ACKR1, ATF3, DUOXA2, JUNB, LGALS1, MYBL2, NME9, S100A2, SERPINE1, SNCG, TIMP2, TNFRSF12A, TNNC1

Column: 41598_2019_45665_MOESM7_ESM.xlsx-Sheet1-Unnamed_7
Caption: Supplementary File S7
Genes (34): ACACA, ACLY, ADAMTS12, ADAMTS16, COL21A1, CPZ, ELOVL5, ELOVL6, ENPEP, EPHA3, FASN, FKBP10, FOLH1, FRZB, GPT2, HSD17B12, KCND3, KIF21B, KLHL31, MBNL3, MMP2, PADI1, S100A8, S100A9, SCD, SEL1L3, SLC16A3, SLCO2A1, SLCO2B1, SOST, SPRY3, TECTB, TMEM229B, TNC
